Paper: PMC7616498
Source: Rummagene, which extracts columns of genes from supplementary tables. Genes are given as human symbols even where the study used another organism, and not in the table's order.

Column: EMS195300-supplement-Supplementary_Table_S1.xlsx-Sheet1-HGNC_approved_gene_symbol
Genes (45): SMARCA2, KMT2A, DYNC1H1, FOXG1, KMT2D, MECP2, HIVEP2, AKT3, CASK, KDM6B, TCF12, SRCAP, RIT1, ANKRD11, ASXL1, DLG4, KRAS, SOX10, CREBBP, WASF1, ARID1B, SETD5, CTNNB1, DYRK1A, SMARCA4, QRICH1, GATAD2B, DCX, BCL11A, SMARCD1, KDM5C, ZBTB18, FBN2, SETD1B, NIPBL, TUBG1, BRWD3, ASXL3, MEIS2, IDS, NSD1, NEXMIF, TSC2, BRAF, L1CAM
